Gene lists read by software from the paper's tables and supplementary files (Rummagene). Names were converted to human gene symbols, whatever the organism studied; row order is not kept.

Genes (733): CCDC120, TTYH1, ETV4, POLH, OBSCN, WNT8B, ORM2, RBM4B, GPX3, SMIM5, LCAT, HIPK4, PRSS1, CCR8, HIP1R, OR13D1, UGDH, GOLGA8H, PGLYRP1, ARHGEF4, ENG, CDAN1, TUBA3D, OXT, SCARF2, FICD, ANGPTL1, ACSM6, TLR9, CTSB, TSHR, AHSG, MGAT4B, PCP4L1, SOX12, NAT9, ZNF750, CORO1C, GHRL, RANGRF, PRPF38A, A2M, GALNT9, CACFD1, ATP8B1, ZBED2, KCTD20, ZNF790, LEFTY1, BTBD2, NEXN, NUP188, TBKBP1, SVIL, LHFPL2, ATP5MF, MAVS, NPAS1, CHRNB1, ARL13A, RAD52, DGKQ, RDM1, OSBPL10, CCDC198, CFAP36, ZHX3, LIG3, MAPK12, GPR183, PIANP, SRSF12, DCLK2, TOMM34, SULT1A2, ZNF428, PROCA1, ATAD5, IRAG1, VASN, SFRP5, SPON2, FAM193B, SLC52A1, UHRF1, FAM184B, GTPBP2, SLC68A1, NKIRAS1, CARNS1, MBNL3, C17orf78, RTN4RL2, OLIG2, MCOLN3, PAICS, GRIP1, SDS, PCED1B, DEGS2, MZF1, TYMP, TRAF3IP2, PLCB4, ERLN, ATG16L2, TIMP3, GNPTAB, TTC1, MAML3, FLRT1, TSPO2, HEXIM1, FXYD1, GREB1L, GJA4, PCCA, JMJD1C, THBS4, TACR1, MRTFA, EIF1B, PLA2G2F, JARID2, CDC42EP3, ADAMTSL4, HAAO, NATD1, SLC25A30, PPM1M, ANKH, COA1, DEPP1, CETP, ZNF740, ITGB7, CYP3A5, VN1R1, NEB, BCAT1, ACTL10, CTSH, MMP25, CNTNAP2, SMTNL1, GRTP1, TRMT5, FHOD1, TP53I11, LAMTOR3, MOGS, SLC75A1, NAAA, GALR2, MCUB, CRIM1, CERS4, WDR91, CAMK1, IL17C, ACTA2, ITIH2, PLCH2, FOXN3, CCNJ, NRIP2, KBTBD13, PLET1, EIF2B4, SLC27A1, ZFHX2, CD40LG, CHGA, TYW1, PHETA1, TRIM34, PRPS1, AIM2, GJB7, NDUFAF7, BHLHE41, ANGPTL2, PLN, TPPP, TAS1R3, RAB15, CABP4, GP1BA, ZNF692, DNAAF8, ADGRL1, KCNRG, ACO1, MYLK, ZNF544, TOGARAM2, PTPN14, GNAT2, ZNF506, CALD1, SCUBE3, MAP3K6, CLDN20, MYORG, CEMIP, XTBD1, PCDH12, GOLGA8N, MAPK8IP3, ZNF335, WDR73, DENND11, GPM6B, C2orf68, LIX1, NTN1, GNB4, DIO1, UNC5A, GPX7, CXCL3, NICN1, C20orf173, TSPAN14, ADH4, HNRNPAB, SLCO3A1, PDZD2, XRCC3, ASB16, WNT4, SPATA31G1, NCDN, VCL, GNPNAT1, PIEZO1, SPDYE5, COL4A4, CLOCK, SNAPC3, OTUD4, AMT, PTCD3, SLC10A1, MFSD2B, AKAP5, GIGYF1, SYP, EIF4ENIF1, SCT, EEIG2, PLPPR3, PDCD2, GPR161, INSYN2B, ZNF671, DAGLB, CTC1, KCTD4, TRAF4, ZNF850, MPHOSPH8, SCAP, THOC7, USP45, CPSF4, HBQ1, TIFA, CMTR1, CLIP3, LRRC4, IGF2R, PDIA2, DLK2, RORA, KIAA1191, PVRIG, BRSK2, PCK2, PEX5L, GPER1, MYO5B, ISM1, RBPMS, ATP6V0E2, PROCR, GGA1, GPX2, FBXL16, IFITM2, PBLD, LMF1, AGRP, PGAM4, FKBP9, PRSS8, ACAT1, NPPA, RMND1, TUB, DPCD, STAU2, RAP1B, RFTN2, PTRH2, GPR179, RAB11FIP3, EGFL7, TNK1, SMAD3, AVPR1A, JOSD2, SIDT2, ZNF124, POMZP3, RBKS, C2, COMMD5, EPHX1, DMAP1, ACP2, ABCG8, PLCD1, LARGE1, VPS26C, ZNF674, CBS, HSD17B2, FKBP4, LRRN4, CFAP100, FN1, DLG3, TMEM115, SLC1A4, DCAF10, ZNF552, MEGF11, TRIM6, CPLX2, IFIT1, SLC16A11, RHD, ZBTB32, NUDT15, GPR146, SEZ6, ZFP28, RBP5, IFNG, IMMT, PRRT3, CHRNG, CA1, PCP2, RIOK2, PRH2, MAB21L2, POMT1, AMIGO3, JPH3, CERS5, NQO1, ZNF154, RETSAT, TMEM150C, KATNAL2, ZC3H12A, MICAL1, TSPAN4, NLGN3, SERAC1, MRPS11, SH2B3, GET4, GALNT10, PLEKHG6, STRADA, TMEM266, DNAH8, PRR7, RDH14, GCHFR, NUDT4, GPC1, CLK3, TSPYL6, AVPR2, NOCT, BOK, SNED1, NUMA1, RTL5, SLC22A5, PGP, FRMD4A, NIT2, SLC13A4, TAC4, CNOT11, LDLRAD4, RFTN1, TTPAL, PZP, DUOX1, TMEM221, SP7, MBD6, POLD4, KCNH1, FGF17, SRD5A3, POLM, ZC2HC1C, SYT2, ZNF784, CAPN1, FAM177B, COX7A1, TRIM62, NHS, MRPS26, PTPN23, TTC28, SH3RF3, SLC12A4, NRIP3, GSDME, ITM2A, PHACTR1, GAS6, BYSL, VPS9D1, CKM, SMIM1, PSTPIP1, ZNF551, TMC8, ROPN1L, SEC61A1, CYB5R2, ELMO3, LYG1, MAP1LC3A, MED12, FAXDC2, DNAJB13, GPR152, METRN, NUTM2D, PCGF3, DISP2, HROB, RNPEPL1, SLC5A4, CLSTN1, SUPT4H1, ANKRD39, E2F4, IRF7, DHODH, GRIN2C, PSMD5, RNF43, CPED1, ARHGAP44, EIF2B2, SLC35G2, IFITM5, RPS6KA2, KLHL29, MIF, MXRA8, TPCN1, TMED5, ADNP, CORT, VTN, C15orf62, SERPIND1, GDAP1L1, FOXO4, PGAM1, GPR150, OXER1, FAM186A, CKMT2, GTPBP1, TCAF2, SPHK2, GPT2, ITPK1, PSMA3, CCR9, MCAM, FBXL2, ZP3, VAV3, TRAPPC14, RSKR, TREX1, REC114, EFCAB7, PPP1R16A, MAK, FNDC9, FARP1, TP53INP1, NUTM2G, TACR2, TRIM17, B3GNT8, SLC47A2, TAGLN, TXLNA, ACSL5, COA7, PLPPR2, PNPT1, PSMB10, EZH2, MYCBP, FAM184A, IGSF6, CLMP, TMEM92, CXorf58, SLC37A2, CCDC200, SHOC1, EML4, ZNF620, PRAP1, RLBP1, FNDC5, PISD, CCDC196, SEC13, LRP2BP, PPL, GPR137B, MYO15B, PIGW, MAP1S, ANKRD53, UBTF, PLD6, BCAS4, LHPP, RDH13, TINF2, EPCIP, LBX2, ZDHHC16, FHIP2B, SLC16A4, NUTM2A, CHODL, NUDT13, RARRES1, ZFAT, OR1K1, DHDDS, HCFC1, CXCR6, CLYBL, TNFRSF6B, NIPAL4, NAIP, TSPAN3, LIAT1, C20orf204, FBXO41, HMCN1, PM20D1, FAM168A, ACAN, GPATCH4, B4GALT7, DCDC2B, NAP1L5, CHRND, DDAH1, SLC22A23, MYRIP, SPON1, HSD11B2, BCKDK, TLCD1, POR, TEX38, TCEA2, CNRIP1, AMIGO1, RIT1, SPRN, FDPS, CDC37L1, ZBED4, TEDDM1, CFAP44, ZNF337, BHLHA15, IMPDH2, NBPF8, HEMK1, SLC60A1, IQCC, SLC4A9, CTNNB1, PNO1, ANKRD61, IGFALS, SPDYE1, LRRN2, UCKL1, CDHR5, TOB2, HPR, FILIP1L, ARHGAP9, MED19, INKA1, RXFP4, OLFM1, CORO1B, ZNF80, SEPSECS, CENPT, ATE1, SERPINA10, HTT, GPR18, PARD6G, APOE, GRID2IP, RUFY1, ATP4B, SLC38A10, XYLT2, CRYBG2, KLHL35, GPR82, MCHR1, MORN3, ZBTB12, LOXL4, ARFGAP2, COL17A1, USP17L2, SOX10, FAM186B, VSIG2, SAP30L, PEX11G, BTBD9, DNAJA3, ARMC10, RTEL1, ITGA6, SLFNL1, ZNF587, TBC1D10C, NOL6, SLC9A5, PGAM5, RMND5B, SLC25A29, UTP14A, THEM6, ADAM21, ZFP69, RIPOR1, GPT, THAP7, CEND1, BTBD18, BTBD6, GRPEL1, EBPL, SSBP3, PDE4DIP, ERCC6L, SAA4, XXYLT1, NUDT18, FRAT2, SLC34A3, RIPOR3, HTR6, NTN3, DOCK9, NT5C, CNTNAP1, ANKRD23, ARHGEF26, OAZ2, USP17L7, TRIM45, LSM4, CXCR5, BCL7C, SEC14L2, CAMTA2, COL10A1, CCDC125, IDNK, MPND, CCDC13, EVA1C, GINS2, COG4, MYL9, TMEM129, ANGPTL7, DBH, STAR, XYLT1, PEAK3, PMEL, SLC35A1, SYNGR1, PIAS4, OS9, ZNF433, ERP44, ALK, PRPH2, EMC6, RAP2C, FRMD5, SLC26A1, GNE
Column: 41586_2019_1236_MOESM3_ESM.xlsx-S22_Imz_clusters-Cluster_2
Caption: We followed **1**  This file contains Supplementary Tables 1-29 and 32-40 – see Supplementary Information document for full descriptions

Genes (456): HEYL, CTSL, ADGB, IQGAP3, SH3TC2, ST6GALNAC4, TRIP13, ADAM9, PARD3B, CGN, SMU1, DSP, ANKRD24, FREM1, SACK1H, KCNC3, COL27A1, COL12A1, MYOCD, ASF1B, OTOGL, SLC25A13, KIF19, LZTFL1, GFRA1, CDH24, PKHD1, NRP1, THG1L, THPO, SHE, RAB3B, MROH2B, ZNF462, CDH17, APBA1, IGSF3, PIGX, ASTN1, GABRB3, SLCO1A2, COL4A1, PRIMA1, NCAPD3, GRIN1, NRP2, FSTL4, SELENOH, LRP1B, PRELP, KCNN3, HIF3A, PTPRD, KPNA2, BCAM, ERG, XPNPEP2, ADAMTS9, PGM5, NCSTN, LYPD3, NOTCH3, KLHDC9, OR2L13, GPR4, PCID2, SPATA3, CLEC5A, DGKB, SLC12A5, KIF5A, GPR26, LSAMP, HR, OPN1SW, DNALI1, ZBTB39, RNF214, CCNB2, MGAT5B, PLEKHN1, NEU4, CORIN, DSCAM, KALRN, CD3D, TFAP2B, GSG1L, PCDH15, SLC9C2, HYDIN, TMTC1, MUC3A, DMD, CRACDL, GRAMD1B, IGFN1, CACNA1E, WDR87, ZBED3, KCNMA1, DCX, CELSR2, NR1H3, TNR, PUS7L, IGFBP5, PURA, PLEKHS1, ZFHX4, MAP2, PRDM16, ENPP1, CDKN2B, ZNF341, SDHC, HNF1A, CBLL1, THSD4, BTBD19, NPHS1, NALF2, CDH1, ITGA10, ABCB1, GABRA4, EBF1, KCNIP2, CCNK, ZAN, PKD2L1, FOXC1, SPATA31D1, PAX1, PTPRU, SEMA5A, GCNT2, TLN2, PRICKLE2, WASF1, RND2, TMEM254, GALNT13, C10orf71, CMA1, PRR19, CTNNA3, TUBB4A, LYNX1, SLC10A7, BLOC1S2, WASL, MLIP, NTRK2, SORBS1, STC1, NEK8, ITGA3, SHISA6, TRPV4, ADGRG4, VANGL2, SLC22A12, RILP, CEP170, NCAN, FAT1, CASP14, PLXNB1, IGF2BP1, COL22A1, NR6A1, DAGLA, STS, ALPK3, CYP4A11, PTGFRN, CSMD1, DCAF13, USH1C, NRG1, PRKAG1, SLIT3, FCHO1, UNC80, PAX2, CACNB4, TMEM8B, MPDZ, WDR89, ZDHHC14, XIRP2, FUT9, VAX1, TTBK1, MTUS1, STARD9, DHRS4, ADGRG3, ZKSCAN3, ZNF385B, FZD3, UMAD1, SHANK2, DTL, ADGRL3, HCN1, SLC9A2, CAPN5, MUC16, WWC1, MUC19, RYR1, PRRT1, NAV2, EFNB2, KSR2, RNF217, NCAPH2, KLK10, CCL3L1, CADPS2, UBE2M, CAPN11, SH3PXD2B, SHROOM3, PIGQ, TNXB, CTTNBP2, LZTS3, CPT1C, SHANK1, DCC, FBP1, ZNF804B, ESRRG, RHEB, SPTBN4, EGFR, CACNA1G, AVPR1B, FRMPD1, CSMD3, COL7A1, RPH3A, ZNF296, GUCY1A2, EPHB2, APBB2, AQP2, GFY, TMEM132D, SLC35F6, DTNA, PSMG3, KCNQ3, TRIM67, RAB2A, ABCA13, THBD, ST18, RNASE13, SPAG7, ATP1B2, PRLR, CRACD, CADM2, MYO3B, CSMD2, FLT4, SDK1, DPYSL5, NPR1, MUC2, CACNG2, KIF14, UNC13A, PTPRT, RTN2, SEMA6C, PPFIA3, TRPM4, INPP5J, DMBT1, ARPP21, QPCT, DGUOK, OTOG, GLI3, VWA5A, CHL1, DTHD1, LAMA3, PRR30, TACC2, ST8SIA3, MXRA5, CDHR1, CAMKMT, DDN, GRIK3, SYT7, ANK2, ASGR1, RBFOX2, TP63, MGAM, ANO1, NR1I2, CD209, UNC79, PPARGC1A, SOX5, KCNK10, ZNF800, RIMBP2, TENM2, ROBO2, MUC17, SLC8A2, TRAM1, ANLN, PCDH19, RCN1, GRM4, PLEKHG2, SNRNP48, CACNA1D, LRP2, CACHD1, SLC25A53, NEXMIF, SCNN1D, TENM3, NR2F2, KIAA1217, EREG, SYT3, GLI2, RASAL2, DNAJB2, PDCD4, GPR180, FBN3, SLC1A7, PTPRN2, PROX1, GRHL3, NRXN3, SV2B, TSC22D2, KIR2DS4, TET1, GDPD4, OLFML2A, KIAA1671, GAREM1, F8, MASP1, VEGFB, SSNA1, CALN1, ATP5PF, XPR1, SMG7, NAV3, MEIOB, LRTM3, SH3RF3, ABCC8, KIF26A, LIMCH1, PGR, MROH6, PIWIL4, TRPM1, SEMA5B, UNC5B, SLC7A8, PRXL2C, NOS1, SOX11, ARHGEF15, CXXC4, TULP3, ST8SIA2, FNDC1, CLCN1, OTOF, RGS5, CACNA1B, ATP1A2, MUC4, ABCA9, TLR8, FAT4, CLEC4G, CENPE, MAGI2, C4orf17, HCN4, TBX5, KCNC4, DNAH5, DUOX2, PXDN, COL9A1, HMCN2, CLIC5, COL15A1, PEAR1, SLC34A2, ACACA, FLNC, CNKSR1, VWA7, MYOM3, CFAP65, MRO, RUNX1T1, PKD1L2, SPATA12, PRC1, MMAB, LAMA1, HECW1, ARFGEF3, MYH14, COL24A1, PITX2, NPC1L1, WIPF3, FRAS1, MN1, NEDD4L, LAMP3, TFAP2A, VSX1, B4GALT5, NMNAT2, ARAP3, ROR1, TPTE, COG3, CDKN2C, RBFOX1, FILIP1, CREB3L1, COL1A1, ITGA11, PSORS1C1, GREB1, APOB, ZNF319, TADA1, ATP1A4
Column: 41586_2019_1236_MOESM3_ESM.xlsx-S22_Imz_clusters-Cluster_3
Caption: We followed **1**  This file contains Supplementary Tables 1-29 and 32-40 – see Supplementary Information document for full descriptions

Genes (633): DTX3L, MICB, SHC1, MASTL, NIFK, NCR3, PYROXD1, ERBB4, PHC1, FMN2, CHP1, CBL, NHLRC2, TRIM3, LNPEP, ADAD2, SGMS2, MRPS16, TICRR, SCAND1, ZRANB1, CYBC1, LMO7, AGPS, M6PR, HEATR1, CZIB, CASR, MAP3K15, XRN2, GATC, MRNIP, YBEY, STAM2, FAM228B, COPA, EEF2KMT, FREM3, ULK2, UBQLN1, SLC25A19, NFATC4, INTS5, MORF4L2, ZFR2, SIRT3, TNRC6C, SHFL, H4C6, PPFIA2, CIRBP, ACYP2, TMEM220, ANAPC11, BCCIP, GNL3, SLC6A9, KLF4, SRSF2, ARHGEF40, CRYBB1, RBPJ, TRPV5, NANOS1, SARS2, SLC2A12, RNF139, ACOT4, SFT2D3, MID2, SOX6, COL9A3, BAZ1A, LGALS8, MYH6, SORT1, SYN1, CRYBG3, LBX2, MRPS12, PRORP, SAC3D1, FDXACB1, IL17RB, AP4M1, ANGPTL6, MTIF3, SRR, HPGD, CCR1, NEURL4, CIMIP2B, SNX27, DOC2A, DPEP2, RPAIN, ACOX1, BACE1, USP3, SNUPN, BAIAP3, LLGL1, RARA, RABGEF1, PSMC3IP, SLC20A2, ARSB, CUL5, CCDC85C, TCP11L2, MED11, GPANK1, STAMBPL1, CATIP, ZNF32, TAP1, NOD2, GPHN, PARP8, KCNE2, EIF1AX, ATF1, SYPL2, DHX34, LPA, CERS6, SLC25A44, KMT2B, ANKS1B, TOM1L1, PPID, ZNF445, THBS2, DCTN6, PHLDA1, SARM1, METTL8, DGUOK, FANCL, ENOX2, RNF39, STMN3, MRPL10, GPR65, MTMR11, TOX2, KAZN, CEP295, SEC23B, SLC43A2, SVBP, KIF20A, JMJD8, MRPL47, MSL2, TK2, ATP6V1A, RUSC1, ZNF573, CABP7, POLR3G, SOCS7, MRPL49, CCNF, FIRRM, ARHGEF39, MED4, AKAP6, EIF2AK4, SLC18A2, SKA2, CNTN4, SNX2, SETDB2, C1orf56, FANCD2OS, RBM43, TEX14, CCNA2, KMO, ZNF763, DNAJC24, RAD51B, RNF207, KLF9, GUCY2C, ZNRD2, CYP2F1, UFM1, CP, RPN1, SEZ6L, PAX6, FBLN7, TTC16, DUSP6, TRMT112, TLNRD1, ZMYM6, PYM1, SORCS1, TNFAIP1, ACAT2, BIRC3, FZD4, BHLHE40, SNX17, ISYNA1, THAP9, MINDY3, CLK1, ZC3H14, SARNP, FAM217B, CNTD1, LDB3, WTAP, BTF3L4, ANAPC10, DHX57, PCCA, FEN1, APPBP2, TASL, TYW3, B3GLCT, TSLIG3C, TTI2, ARL4A, SATB2, SGCD, S1PR3, CDCP1, GASK1B, PSMD13, RAD21, HIF1A, GNGT2, RASSF1, ZNF3, BRK1, KIF4A, TUBGCP4, SGSM1, JTB, PIGF, FAM221A, SLC4A5, ORMDL2, TEF, PTPMT1, B3GAT2, SMPDL3A, HOXA10, ATP1B1, PMPCB, NARF, LYRM2, FANCI, METTL5, ARMC6, RPE, BRSK1, PRIMPOL, UBOX5, ARK2C, COG5, PGGT1B, DZIP3, SETD9, PLEKHA4, RAPGEF4, RNLS, ASAH1, RASA4B, ABI2, MEA1, GABPB2, TGS1, ZNF718, FIBP, LRR1, TC2N, EML2, NT5DC3, POLR2B, BID, BBC3, DALRD3, BAD, ERCC6L2, PODXL2, P2RX5, ANXA5, NDRG2, AXL, COL11A2, DENND1B, MFSD1, PTP4A1, TMEM97, EPM2AIP1, SLC2A11, ZBTB10, MAP9, GADD45B, SPEG, SPATA6L, RXFP2, RAB6A, ELL3, ERMAP, CFAP68, FGFR1, PCED1B, LIMD2, CEBPZOS, MIF4GD, UNKL, PLP2, ZNF250, TMX1, HAS3, ESRRA, GALC, DCHS1, CEP97, ABHD2, NAPA, FPR3, EPB41L4A, DYNLT3, WNK2, SLC7A14, TNFSF13, CCNL1, ERCC1, HNRNPU, TOM1, NTMT1, CABYR, CASP8, PTGER3, DDX31, ZNF165, CNPY2, LNX1, MYO19, TOX4, GXYLT1, MRPS7, UBE2D3, MCMDC2, MED29, ENO1, BCAS1, DYRK1B, MYNN, WDR83, PKLR, ZNF2, BCKDHA, TAPT1, EIF2AK1, NAGK, TBCK, SORBS2, TMEM144, SLA2, RPL36AL, TMEM50B, CCDC86, ZNF569, LRRC7, CCDC122, ST7L, NRXN2, ARHGAP26, POLR3GL, SPTY2D1, FBXO31, HEXA, DRC8, CCDC13, MTFP1, DENND4C, UMODL1, ZNF155, MS4A2, DONSON, RAD9A, GLT8D1, GNAL, MAP1LC3B2, SGTB, SLC12A6, EME1, ADGRA2, CLVS1, CEBPZ, UGT2B11, C6orf89, DPF2, NHSL1, KIFC1, PLD1, RBMS2, C22orf39, SPIDR, LRRC23, CRYZ, RRM1, LRP8, PIK3R2, CEP170B, DCK, MATCAP1, OGG1, STXBP5, JOSD1, C1R, PAOX, ZMYND12, CD1C, RGS1, PCMTD1, TCP1, PLLP, NME7, SOAT1, TOMM20L, TRDMT1, DIS3L, LIN7B, DCAF1, C10orf95, FBLN5, DOK4, SLC27A2, TMEM237, NOXRED1, TGIF1, UBXN11, FREM2, LDLRAD4, TIGD7, C11orf58, RS1, WDR83OS, BABAM2, SLC8A1, NDUFB6, TESK2, ZNF429, TTLL4, PLAAT3, TLDC2, PIH1D2, CADM3, ZNF232, TDRD6, ZNF385C, ARHGEF38, CKAP2L, LMO3, RET, ERCC5, BAZ2B, PDE8B, METTL25, NFIA, ERAP1, MAP3K20, IL21R, PIAS3, ATG12, RAD17, ITPRIPL2, TMEM178B, C1QBP, TCEAL1, ST3GAL3, DNAAF1, EZR, KAT5, ATP9A, NR2C2AP, ABCE1, PTBP3, PDCD4, MPPED2, USP21, KLF7, RFXANK, PITPNA, NIPA2, TMEM151B, NFKB2, ABHD1, CAPZA1, DNAJC7, RIOX2, PHYH, CCDC175, PKD2L2, GLIPR1, GBA2, PHF10, VDAC1, NXT2, DPP8, GGACT, WEE1, NAALADL1, PDCD1LG2, TNFRSF8, MRPS18C, ZNF365, PTPRE, IL18BP, TUBGCP2, TAF5, C19orf73, UXT, HLTF, PRND, LIPN, NAA20, FBN1, CENPU, DHX32, ITPR1, MIER3, ABHD18, RBBP4, SPRYD4, KRR1, LTBP2, CHTOP, SLC26A9, CEP57L1, RNF113A, BBIP1, DNAJC2, C15orf40, GPN3, DPP3, CLCA4, FAS, ELN, CERKL, TOR1AIP1, PPP1R1B, PPP1R27, GFAP, RER1, PCLO, SUMO1, CPT2, CDK4, PP2D1, TXNDC15, ZNF432, CLEC7A, NIPSNAP1, RAB37, MS4A14, TOR1A, BORCS5, EIF2AK2, USP30, STX3, STX5, RECQL, MPDU1, ATP6V1C2, AIFM3, ACSM3, KHDC4, RAB21, MXD3, TIMM8B, DOP1A, AP3B1, EIF4E, C22orf15, TMEM132A, CFAP70, TBCB, MUC22, CYP20A1, TAF6L, GFM2, ACMSD, ZSCAN31, RNF212B, CCN4, SYVN1, DIS3, COQ2, SLC25A35, UPP1, ICAM1, MS4A7, SNAPC5, GNG2, GAB3, KLHL9, BNC2, UBLCP1, ZSCAN16, SLC7A5, ABI1, ADISSP, HK2, ATP2C1, CCDC73, GBE1, CD300E, NCOA4, ZNF607, THAP12, ALDH1A3, FBXL19, EIF2S3, SMARCA5, ANKRD13A, RABIF, SYNC, TRAPPC4, NAPEPLD, HMGN5, FAM177A1
Column: 41586_2019_1236_MOESM3_ESM.xlsx-S22_Imz_clusters-Cluster_4
Caption: We followed **1**  This file contains Supplementary Tables 1-29 and 32-40 – see Supplementary Information document for full descriptions

Genes (1562): UBE2Q1, SIK2, PAX7, AGRP, RNF214, ARID3A, ZMIZ1, NAT9, TP53, NAB1, SHC1, TMF1, GPATCH8, KNG1, YEATS2, KCNMA1, DGLUCY, RIMBP2, GALNT13, PAFAH1B2, CAMSAP3, ST8SIA3, SLC7A14, CLEC2B, ZNF776, UHRF1, NFYC, ATP10D, TBX5, COG7, FCHSD2, LAPTM4A, ZDHHC14, COPG1, TTPAL, DCUN1D4, FGFR1OP2, EMC10, STC1, ABCC2, NRXN3, H2AC13, ALPK3, RGS1, C2CD2, WDR73, SLC6A16, CELF1, SNX32, RILP, SRRM1, MRTFA, ARL13A, SLC35A3, ZNF578, MGST2, WDR70, USP21, TRIM26, STRADA, PLCL1, DOCK2, ARRB2, BRSK2, PROCA1, RINT1, TTLL5, TREX1, MUC2, RSL24D1, ZNF611, AGTPBP1, MPHOSPH8, TFAP4, NEK8, CDC42BPG, MARVELD1, C1orf116, RAB11FIP1, ABCG1, XPO5, LRFN1, PARP1, ZFP69, SLC27A1, UBE3B, FXN, CARNS1, APC, ZNF148, AIDA, TFAP2B, CLDN20, HNRNPL, CMTR1, AQR, RB1CC1, ZNF791, MARK4, CNTLN, NBPF1, DTNA, ARMC10, SP7, RANBP10, PCDH1, SLC15A4, PTGES, UNC80, LAMP2, ACVR1, ZKSCAN8, DNAJC15, ARHGAP17, VAMP3, CKMT2, FBN3, PRKACB, COL11A2, KCNA3, EPC2, ELMO3, EVC, MNMIP1, TIGD5, USF2, TUSC1, PALD1, XYLB, SLC16A11, DBI, DUSP3, IFITM2, TMEM178B, PUM3, BEAN1, NDOR1, IDNK, RAB3GAP1, SEC14L2, PRPF38A, TCEAL1, APPL2, NUP133, RFX5, NLGN3, IKZF1, NIPSNAP1, EIF1AX, PTRH2, ZNF628, TTC39B, ACO1, BBS4, FLYWCH2, ABO, ATP7A, AP3M2, OLFML2A, USO1, CALB1, ERCC3, LRRC8C, ZNF827, PLEKHB2, ZFR2, ARMCX4, TNR, MNT, KATNAL2, DRD2, MYRIP, PLA2G6, CHL1, TULP3, RND2, APLP2, RHOH, NPTN, ANAPC1, KDM6B, DAXX, LRRC63, TNFSF13, DUSP12, EPN2, CXCR6, MPDZ, OSBPL3, ANO1, GOLGA4, NAV2, SLC22A5, WAS, DDX18, SGTA, FSTL4, FLT4, MON2, SYNJ2BP, SV2B, ZNF587, CD1C, BHLHA15, ZNF737, SFXN3, IDS, ARHGAP23, ZHX2, C1QBP, ETV6, PCGF3, ZNF652, SFMBT2, CASP14, MROH2B, PDX1, ZNF44, SLC60A1, WDR37, MCM4, ZKSCAN3, LPP, HERC1, GRIK3, PLCB2, CAMTA2, DCC, ITGAD, GTF3C5, LRP4, ANKRD30BL, SLC36A1, EIF5B, HCFC1, SLC8A2, AGRN, FMN1, CACHD1, PROSER1, PLET1, PIGX, HEYL, TMEM106A, RBP5, JADE1, C1QTNF9B, SLC13A4, TSC22D2, LILRB2, RAVER1, PRKCI, ATXN2, ATP8B1, ANKRD36, GPR45, FOXN2, FMNL2, HYOU1, GPR152, TCEA2, APBA1, KIF20B, SDK1, RORA, ANKRD61, CHMP4A, STX5, UTP14A, PACS2, RTN2, SHANK2, NT5DC3, RAB18, MAPRE3, WDR87, NAA10, DUOX2, TXNL1, CREB3L1, NEK11, ST7L, CEP162, PIM3, GPR161, UNC5A, NAAA, DUSP10, CFAP36, PPP1R12B, SLC35G2, PRKCE, NTN3, NKIRAS2, ERCC4, HPR, EMC8, FREM2, COL24A1, CORO1B, BRD7, PPP1R1A, SEC13, MLIP, USP28, ARL4A, PPP2CA, MAP3K10, SLC25A13, FRS2, COL22A1, FILIP1, FAAP100, CANT1, JUN, TRIM62, TTC1, RBKS, MYCL, ARHGEF10L, DCX, ADGRB1, IFNW1, ADAMTS9, SLC49A4, KCNK10, DSCAM, SAP130, MYO1D, SEMA5A, GUCY1A2, MYO5B, GLI2, CFAP65, KSR2, PRIMA1, AMOTL1, NALF2, PHF23, RDH11, PRMT2, TRAF3IP2, CGN, RAPGEF1, RBBP6, POLR3A, SORBS1, PDE4B, FICD, CEP70, FAM168B, GABRB3, FXYD1, XPNPEP1, TUB, PRPS1, HCN4, BCOR, PNPLA8, ACSL5, C2orf69, TBL3, RBM10, WASF1, EFHD2, ACHE, AGAP2, HIPK4, KCNH1, COX18, S100A10, ZFYVE26, ANK3, KIFAP3, PRSS16, NIBAN1, ZNF552, DNAAF1, NELFE, PCMTD1, LOXHD1, NT5C, ZNF19, SOX13, B3GNT2, MYOCD, ARPP21, D2HGDH, MYEOV, NCKAP5, ANKRD52, DYRK2, WDR35, AMIGO1, TMCC1, PSD3, KCNAB2, B4GALT5, SEC14L1, PPP2R5C, ATAD5, NEDD4L, TMTC1, TUBGCP5, NSUN4, ZNF551, CHRNB1, WNT4, PLXNB1, ROBO2, PPP1CB, DOCK11, SPRN, BAG6, TEFM, CDKN1B, MUC16, ZNF618, LARP1B, SCN10A, GREB1, HNRNPM, SMAD3, ZNF780B, KCNC4, SLC43A3, TGIF1, PLCH1, ABCA9, NOTCH3, DAPK1, EHD1, EMID1, CD300LF, EZH1, GFPT1, GNPTAB, TMED5, RFTN1, BPNT2, ABCB5, PITX2, TRIB1, DNAJB11, WDR33, ZNF490, IGFN1, RBFOX2, CALN1, ST8SIA2, CD8A, FKTN, TSPAN16, CCNJ, VPS26A, PTGFRN, MEGF8, TBCC, MMAB, DPYSL5, TSPAN14, TFAP2A, ADAM9, GPR26, EGR3, TXNDC12, HSD17B2, MOGS, PLEKHA2, PRDM10, PHF21A, GCDH, CREBBP, NPC1L1, AVPR2, ADCY2, NCF4, RBM27, MCTP1, VN1R5, TMEM8B, CLN3, KLK10, QSOX1, DBF4B, HMGN2, TTC21A, RTL5, FAM186B, MCM3, MAPK1IP1L, LFNG, MANEAL, POU6F1, THOC6, MAPKAPK3, TBC1D13, SORCS1, MBD5, ROCK2, RNF125, CAMK1, RAD18, CTC1, FAM168A, PLEKHM3, DLG1, ZNF33B, ADPRH, MRPL23, ZNF135, PDE1B, MRAS, SVIL, EOMES, UPF2, NEK7, DOP1B, LMNB2, SEMA4F, ELMOD3, MYOF, FIGNL2, CUEDC1, HDAC9, C3orf62, IER2, PDIA6, MCCC2, JUP, SLC2A3, PRLR, IQSEC1, LCP1, AKAP6, COL12A1, PDE4A, FCAR, FAM241A, SHISA7, ARPC1B, CABLES2, CDKN2C, KIF5A, BTN2A1, SMPDL3A, HERC2, TM9SF1, CD44, EPN1, CST3, ORM2, SPMIP8, EXOC7, TRDMT1, AMPD2, RBFOX1, CORT, PICALM, FBN1, IRF2BP2, TAT, NINJ2, COL5A3, GRK3, CYP4A11, STS, PRRT3, TIAM2, PDS5A, FBXL16, PPARD, ZNF326, SERPINA1, ZSCAN30, DVL3, ACSM6, CAGE1, ELP2, IREB2, USP45, PHLDB2, CENPE, SLC24A3, PEX5L, ITGA11, SECTM1, SLC25A1, TRAPPC14, PHACTR1, CD209, VIPAS39, PNO1, ESRRG, LIMCH1, JOSD1, FAS, COA7, TTC28, SCRIB, CLIC5, FAT4, RPL23, DYNC2H1, RAB3B, DCP2, ZNF395, FIG4, PNRC2, LRPAP1, TPM1, QPCT, PUS7L, NRP2, CRLF3, FIZ1, APOL6, C11orf65, GCN1, MTO1, PVR, PTPRS, CTTNBP2, PTBP3, GID8, CSMD2, FAM13B, FKBP9, ZNF385B, RALGDS, NOCT, CCT5, HCN1, PIGO, ADGRL1, DSEL, SYT11, CPSF6, CHRNB2, CLMP, SECISBP2L, GTF2A1, ZMYM6, CAMKMT, TAF3, IARS1, SPAG7, TCFL5, SPATA2, RXFP4, INSYN2B, TOPBP1, DOCK10, SEC24A, LAMA3, IFNAR1, ST14, STX10, RNF14, LMTK2, RIMOC1, PTMS, WDR55, DUSP4, CCNB2, TBC1D8, CCM2, ARPC3, VAX1, TRMT5, EMSY, ABTB2, PINX1, P2RY2, MKNK1, PROX2, GNG13, ADAR, IL2RA, NDUFB6, PHKA2, DPP8, NUP153, MUC3A, TAS1R3, SULT1A2, BCAM, OPHN1, TBK1, GOLIM4, EIF3E, ADD3, RFX7, SLC75A1, REV3L, YAF2, PRKAG2, ADGRG3, BHMT, HEATR5A, ACSL1, VRK3, STARD8, ZFAND5, HTR6, ZNF585A, PLEKHG5, ABCF2, RAPH1, SMU1, PRELP, HSD17B10, HADHB, H3C7, FOXC1, PDP2, ZBTB1, AMZ2, SYNGR3, WAPL, CCDC69, NUDT18, YIPF3, SESTD1, HINT3, COQ7, MUL1, MGAM, CCSER2, C4orf17, MAP3K14, SLC26A1, MMADHC, MNDA, NRG1, GAREM1, IGFBP5, FBXO34, SLCO1A2, RHOA, CPAP, SEZ6L, MN1, TET1, CCDC39, PPIP5K1, FBXL5, TMEM201, FNBP1, CREB3L2, DMBT1, CYP1A2, MAP2, SRSF1, TMBIM6, HMCN2, PPL, EFCAB14, TRMT6, RHBDF2, GCK, CNOT4, DSP, COPS2, PXDN, DBH, PTAR1, WIPF2, TEAD3, EMB, INO80D, RALGAPB, FAT3, TGFBRAP1, ZNF548, WIPF1, LRP1B, IQGAP3, CHCHD7, C19orf73, NQO1, SHISA6, NUDT19, TMCC3, GLYR1, GPC2, ZBED2, PHF3, IFT88, ZNF41, GRIP1, ALOXE3, IMPDH1, HEMGN, MMP14, LRRN4, TRAPPC6A, BLK, CRIM1, SERPINE1, ZMAT1, AIM2, SNAPC3, PDLIM5, PPP1R15A, SHOC1, PLEKHH2, COL6A5, SLC10A1, SPDYE1, NIT2, USP16, PHB1, ANK2, ZKSCAN1, ERBB4, PMEL, SRA1, CASP10, PLEKHG2, ADARB1, CALU, SLX4, DYNLT1, SLC12A5, ETV1, EIF2B2, CLEC5A, LRCH3, TLCD1, CRIPT, PAK1, ARHGAP10, ME2, SGSH, GREB1L, TMED9, SHTN1, TRIM6, LAMP3, GNA13, IL5RA, FABP3, NEB, SEMA6C, GPANK1, NCAM1, TUBB4A, MYO9A, TEAD2, CRTAP, PODNL1, SEC22B, DNAH8, BET1L, GPR107, RNF20, TPTE, DGKG, ZEB1, EDRF1, DEPP1, STAT5B, ABHD1, PRR30, SSNA1, ZNF154, ITPRIPL2, LSAMP, SLC29A2, CSMD3, TNFRSF1A, ARL4C, POR, ING2, SLAIN1, PCDH12, BRD8, NACA, PPFIA2, LAMC2, MTMR9, TPCN2, GRID2IP, GDPD4, RBMX2, FCGR2A, GGNBP2, RRP7A, PCNT, GRB2, CCDC200, MAML2, ENG, SLC1A4, DOK3, PGM5, EPPK1, MROH5, GAB1, EHMT2, ETNK1, WARS1, GRAMD1B, AK2, OTULINL, CCDC47, SELENOH, FLRT1, CAT, IGF2BP1, MUC19, GGA1, EIF5AL1, RPS6KA4, ENSA, PCID2, UBP1, SMAD7, COCH, GDAP2, SUPT16H, FRMD5, HNRNPC, RIOK2, SLC9A1, CSRNP3, EMC6, MBNL3, BTBD18, CSF3R, SS18, FGD3, KIF3A, ZNF341, KIAA1217, ARHGEF26, IER5, ITGA10, FBN2, DNAAF9, LSM1, CHURC1, TRPM7, WDR36, PLCB1, SETD3, BIVM, UFC1, RPS6KA2, ARID4A, NMNAT2, AHCYL1, LHFPL3, BCL7C, SMARCC1, GPR4, SLIT3, HSBP1, GALNT1, KLF9, SOX11, ANKRD24, NEXMIF, CEND1, ZC3H8, NXPE3, FN1, ZNF544, BTBD1, ZNF331, SLC37A2, CEP170, GPCPD1, NRIP3, NUDT15, TOB2, ZNF790, GSR, OSGIN2, ANKRD23, TOGARAM2, DDN, UGGT2, PAPOLA, SYNJ1, NFIA, PROX1, DNAJC8, FNDC1, VPS11, TIGAR, TACC2, LRIF1, GPM6B, IFI16, TEP1, ZNF446, H1-7, PRAP1, PDCD1LG2, SLC25A11, CABP4, PIGQ, EIF4E, AFG2A, VAMP8, AXL, ZNF267, ZFP36L1, VPS36, PRTG, KCNC3, PPP1R9B, PAOX, ITGA6, NCAPD3, TMEM184B, POMZP3, MIA2, ERG, FAXDC2, ERCC6L, PDE4DIP, ELAC2, RGS5, BLTP3B, TSPAN9, TSPYL6, ZBTB44, C1orf162, SDS, KIAA1755, ZNF740, ZNF582, AIF1, ZSCAN16, GDPD5, CPED1, TRAPPC10, SHROOM3, CCDC27, CBX5, SLC22A23, MTCL3, RAB31, HIVEP2, EIF2S3, MYO1A, VANGL2, DDX1, ZBP1, SH3RF3, CAND2, PRAG1, DLG5, SCARF2, PIK3R2, SHC4, PRDM16, MGAT5B, SERTAD2, RDX, RNF217, NFIB, NHSL2, RBM22, APOLD1, TRIM37, GP1BA, CDH6, ADNP, SETDB2, TPPP, SERPING1, UBE2W, NCALD, GJB7, TRPS1, H3-3B, DNAJB2, ABCA5, KCNIP2, CC2D2A, PGR, ATP13A2, FAM222B, EREG, ZBED3, SLC9C2, KLB, SDHC, EPC1, ZNF777, HMGN4, SLC16A4, ZNF620, PTPRT, MAGI2, PGAM4, COG6, ARHGAP29, OSBP2, RBM8A, PTCD3, C12orf71, KCNRG, NAA60, SLC6A9, JRKL, NMUR1, HEXIM1, FAM221A, P2RY14, TMEM150C, MYO3B, MYBPC2, ABL2, PPM1H, CACNG8, ART3, ANKZF1, ARHGAP11A, VANGL1, TMEM243, FOXN4, GNL3L, PTDSS1, TMEM109, TLR8, ITGA3, MCPH1, ZCCHC8, TMEM165, OSBPL7, CYP3A5, IGF2BP2, NUP93, PAPOLG, COPS7A, COPZ1, SACK1H, DHX8, HPGD, FREM1, SRGAP3, FBLN7, SH3TC2, DENND1B, ABLIM1, ATXN1L, ARHGEF15, RAP1GAP, SLFN12L, C5AR1, NPAP1, GPATCH4, CTBP2, DICER1, RELN, MOB3A, ALDH16A1, ENPP1, ZNF22, ZSCAN26, NPR1, ASCC3, DCTN1, GALNT10, PTPRD, MTSS2, PSMB10, BECN1, OTUD5, CARD6, NKIRAS1, FOXH1, MYH13, GPER1, EPHX1, PNPT1, CCR7, LIAT1, USH1C, TOM1L2, GIGYF1, USP53, FASTK, ATP1B2, C17orf107, OAS3, LHFPL2, TRADD, ZFC3H1, CYB5R1, ARHGEF17, RPS24, GPR18, MS4A6A, CLEC16A, SIRPB1, PAK6, MYOM3, TMTC2, NUDT13, COG2, CD3D, MAK, VAC14, KIAA1671, TMEM204, DOHH, PDIA2, GHRL, DHX40, OTOGL, P2RX1, TENT2, NOSIP, R3HDM1, SLC26A6, SS18L1, BCR, DISP2, PLCB4, ZNF750, CPEB3, TSLIG3B, SYT3, ITGAV, CARS1, PANX1, CRACDL, MUC7, DUOX1, FAM8A1, MCOLN3, PISD, TMEM59, KLRG1, PLCD1, MYH14, PRPF19, ADK, VAMP2, ZBTB39, PHF2, F8, CLHC1, R3HCC1L, EFNB2, STAT4, APOBEC3G, ABRACL, DNAH5, CSMD1, FZD1, RPUSD3, PLPP5, TARS2, PEAK1, MTPAP, TCF7L2, SMARCAD1, FNDC8, MAMSTR, TTBK1, XIRP2, ADGRG4, SPATA31D1, FRMPD1, ANLN, RAPGEFL1, NOS1, TTC13, PXK, PGAM1, NAB2, FZD3, FOXE1, GPR132, ROBO3, ACAT1, DAGLB, ZNF462, LRP2, SORBS2, ATP5MC2, SYNPO2, PTPRF, ADGRL3, MYPN, AGAP3, SGCD, USP25, PHACTR2, LIX1, GNAT2, TRIM17, INSIG1, STX1A, GFY, CTCFL, NIBAN2, PNPLA6, SLCO3A1, SLC20A1, BTBD6, WDR90, ELAVL3, NUS1, CTSH, EFTUD2, SH2D1A, PRRC2C, ACACB, MPLKIP, CKM, SELENOK, ARL5A, PKHD1, EIF1, WIPF3, GNS, RHD, RDH14, SERPINB8, CLPB, POLH, UBA5, OR2L13, CADPS2, LRP8, SLAMF7, NKTR, EPB41L2, PPARGC1A, PKP4, ZNF319, C10orf71, TMEM63C, ZNF850, PLEKHS1, TRIP11, RAB27A, RUNX1T1, PCP2, TLCD2, TARS1, SLC39A8, SNX13, IL6, DPAGT1, NUTM2G, SLC39A9, KCNN3, ZNF14, DGKB, VPS54, LYG2, RINL, MTUS1, ATP1A4, ZXDB, SDF2, EDEM3, RAB8B, STXBP4, CDH17, PNPO, ZNF337, PHOSPHO1, AKAP5, CD93, NAMPT, FBXL2, DYNC1LI2, MMP19, UQCRB, RARB, CLCN7, RPH3A, RP2, CNOT10, NTRK2, DENND2D, RANGRF, TLE3, MAPK12, PARP8, GPX3, ARFGEF3, TPCN1, ZDHHC1, TACC3, GRIK4, NOLC1, TMEM79, UBE4A, NEBL, SCUBE3, KCTD20, KLF6, FRAS1, LAMA1, JMJD6, DROSHA, UNC13A, UBR7, SIPA1, ZNF480, LCOR, CLEC4G, LOXL4, AMT, ZNF585B, RAB15, ARHGAP5, VPS8, VEGFB, CSKMT, STIM2, PLEKHG6, RBMX, CLOCK, SLC9A2, AKAP19, CDC14A, MAVS, FCRL3, MYO1G, PLEKHF1, DELE1, G3BP2, IWS1, CTSB, ELL3, RAB5B, CCDC71L, SLC25A44, NR4A1, MX1, AGAP1, NPHS1, MYL12A, NRAS, IGDCC4, SLC2A1, SETBP1, PRND, PIGG, MAP3K20, PCDH19, GPC1, OTOG, PRPF3, MTCL2, CALD1, PARVB, ART4, ZNF467, GALNT5, ZEB2, OAS1, LZTFL1, GDAP1L1, CAMTA1, RAB29, KREMEN2, GXYLT1, KIAA1549, ENTR1, LRIG2, TAOK2, ANTXR1, SAMD4A, NSMAF, GRIN2A, SEMA4D, MUC17, KLF5, STAR, NOL12, ADAM10, MEGF11, ATXN1, DNAJC19, SWI5, LRRN2, FAM20A, COA1, SPTA1, VPS39, G3BP1, FOSB, PLXNA2, KIAA0825, EGFR, COL14A1, FRY, NT5E, SLC10A7, GOLGA8H, PTPN12, TRIM13, ARAP1, TLR6, LCMT2, RSL1D1, GNPNAT1, ITPK1, FMN2, CACNA1G, ZNF605, ANXA2, ADAM8, EPHA5, CLK3, DCUN1D1, TLN2, HR, USP24, GTPBP2, KCNH6, NOL6, SPACA6, ERLN, TNRC6A, TMPRSS4, IGSF6, RAP1GDS1, GJA4, CACNG2, FER, PKD1L2, TEDDM1, PPP1R16A, GPAT2, FBXO41, NCAPG2, ZBED4, DHRS3, DTHD1, PCDH15, ITPRIP, CDC37L1, PTK2B, MERTK, SERBP1, BEX4, PYCARD, ARHGAP32, PSD4, KMT2D, MANBA, MYO6, CXorf65, TMEM43, COL6A3, RETSAT, SHANK1, PTPRN2
Column: 41586_2019_1236_MOESM3_ESM.xlsx-S25_Imz_RE-Attribute
Caption: We followed **1**  This file contains Supplementary Tables 1-29 and 32-40 – see Supplementary Information document for full descriptions

Paper: PMC6666404 (part 3 of 4)
